Gene lists read by software from the paper's tables and supplementary files (Rummagene). Names were converted to human gene symbols, whatever the organism studied; row order is not kept.

Genes (2064): DEPTOR, UBASH3A, SPTLC1, RYBP, KRTAP17-1, OLFML1, STAMBP, CCR2, RBM25, ENPP6, CDCP1, DHFR, AOX1, OR6M1, AGBL4, NCEH1, SLC28A3, ANKRD1, TBC1D1, ARSB, DACT1, LY9, STX11, PRSS55, TANC1, BCL9L, KSR1, P4HA2, DAAM2, TMEM132E, ST6GALNAC3, ATP2C2, UBE2D4, ADGB, ANKRD34C, EFR3A, LRRN1, DENND2C, GSG1L, SOX30, MPP7, FMNL2, DCP1A, PDSS2, PSRC1, PARD3B, CHD7, NRG2, TMPRSS3, FAM81A, SORCS3, SNX3, HABP4, RBM47, TENM1, KRT15, TRABD2B, RFC5, C3orf70, NRP2, ACTR3B, FER1L5, SCP2, SLC47A1, BICDL1, MAP3K8, GPRASP1, FZD7, SDCCAG8, BTBD9, RAI2, KRT82, EP300, TRAPPC9, FETUB, CPEB4, RD3, ARHGEF28, FBLN5, SH3KBP1, ALG1L2, SCNN1G, CDH26, MREG, ZBTB16, OSBPL10, QRSL1, PIGR, ZNRF3, CXCR4, PRPS2, CLDN10, SH3BP5, OR10H3, MEAK7, TRPM6, CGAS, PATJ, CENPN, TREM2, CHST11, PRKDC, SERINC5, BTN3A2, THRSP, INSC, SNX29, ACOT4, TOGARAM2, PROKR2, APBB1IP, ABCA1, SPC25, GNG4, FBLL1, NBAS, CCDC185, BPIFB1, USP13, TACSTD2, SERPINA6, MAP7D2, MTO1, HMGB1, COG7, STXBP5L, JCAD, CCL16, CPSF2, IL24, ANXA3, ADAM19, ANGPTL2, CDK14, SMIM14, AFAP1L1, TDRD7, SERPINA9, NTPCR, L1TD1, ZYG11A, LRMDA, SLC25A14, WNK3, SMIM23, FSIP1, CD34, ANKRD6, PRSS37, SPRED2, COL27A1, STMP1, KATNIP, ESRP1, HMGB3, TG, MRAS, MAP2K1, CLMP, THBS1, DGKI, KIF5C, PCED1B, CMKLR1, PLXNC1, ACOT2, CRIPTO, BCAR3, TRAM2, LRGUK, SPMIP2, CACUL1, SPZ1, TVP23C-CDRT4, AOAH, INO80D, AUTS2, AOPEP, SOBP, COG3, SMKR1, CLIC5, DTNB, MSANTD3-TMEFF1, KRT13, MROH7, SLC25A38, SMARCA2, BBS10, NAV2, PSEN2, SLC23A2, PGPEP1L, SLC35B4, ITGB1BP1, PLAC8, DICER1, LRRC2, MBOAT2, SHROOM3, EIF3H, SHISA9, NEK6, BACE1, SYNE3, PDE4D, CDC14B, PIBF1, CAVIN4, IL5RA, LATS2, NME9, RASGRP3, ATG10, TTLL11, SUSD1, SP110, DAPK1, MAP1LC3B2, TNFAIP3, PRKCB, TVP23C, RHOB, SNX18, DCTN1, SCNN1B, ZDHHC3, CEP78, RARS1, CNNM2, AHSG, TCF7L2, ACTR3C, MINAR1, SLC22A23, ECRG4, RPS24, UAP1, PLAC8L1, IGFBPL1, ZDHHC9, GYPC, PLEKHH2, KRT76, RHOU, GALNT18, USP54, EFNB1, ARMC2, CCKBR, CENPI, TLE4, CDH3, FAM89A, IL20, KNG1, NR5A2, GFOD1, TLN2, CLEC4C, SCN3B, TJP2, SHC4, DISP1, TMEM42, ARNT2, KIAA1671, CACHD1, FA2H, SELP, CLDN18, CCNJL, KCNK17, KLF5, ITPKB, AK4, PXYLP1, GPR119, KIAA1958, EXT2, CHCHD3, SCG2, KLF7, HIPK1, IPCEF1, SLC1A2, TAS2R4, MAP3K13, NBPF3, RTL5, MMAA, BPIFA2, GABRR2, APBB2, SIPA1L1, NTSR2, MTMR1, HMGCS2, SLC27A2, MAP3K15, MARVELD2, MESD, KCNQ5, GALNT16, LRIG1, POFUT3, TLK1, EFR3B, MYO1E, N4BP2, PELI1, MTHFD2, TAF13, GLUL, BRD10, FHIP1A, HKDC1, OSBP, GPI, C11orf65, OR6X1, FOXP1, PGBD5, OPTN, JMJD1C, ANAPC4, PDE8B, ABCB11, CHGB, EBF1, GSAP, BPIFA3, FCGR2C, MYBL2, CLIP4, ERCC6L, CD244, CHAT, CCL3, CREB5, FCRLA, SYT13, ZFP64, PRR23A, FCMR, GPRASP3, FCGR3A, DHRSX, IL19, PJA1, MTRES1, HK2, VWA3A, ZNF80, TACC2, PIGL, DYDC2, SLC22A15, PDK3, MPC2, PLS1, KLHL2, PLCL2, PNP, INHBA, SLA, PGM1, KBTBD7, DESI2, PXDC1, GABRP, LPIN1, TMEM225, SEMA6A, POLE4, APOBEC2, ZFAND6, PDLIM1, FAM161A, SRD5A2, COG2, TNFSF10, A2ML1, KCNB1, GLDN, SUCLG2, ZNF618, CD99L2, C1orf21, SRGAP3, USP31, PRSS1, PKP4, CLTCL1, PITPNC1, SENP1, NMNAT3, ERCC6, MYO7A, CD58, CCN6, LRP2, KCNJ11, MGAM, SLC26A8, IFT52, NDUFC2, LRRN2, KRT71, CREG2, FOXI1, SEC22A, ACE2, DAAM1, SPPL2A, FRAS1, CCL1, SERPINA2, CCNY, MED27, SPATA6L, INAVA, SASH3, FGD4, ADA2, MYLK4, PRKCQ, EPB41L1, PRPS1, ALMS1, PPEF1, ZBTB35, PLXNA4, XPNPEP2, IL36A, DUSP21, ITGA9, RPGR, PPARG, MGAT5, CHDH, IL10, KHDC1L, VAX1, TBC1D26, ARHGAP15, FAM47E, HERC2, ISCA1, CDK5RAP1, ELP1, PBOV1, ATXN3L, LDB3, THBS4, TXNDC2, SOX14, OPRM1, TOP3B, ANTXRL, MYO18B, POLQ, KIAA0319, MAP10, ANGPT2, SLC36A3, GOLM2, STXBP6, CACNB4, RGCC, TRIM66, MED30, CD80, CCR1, DRD3, KATNAL1, SERGEF, DARS1, ETS1, SNX10, OAS1, ACOXL, TENM4, RANBP17, CD93, TAS2R5, CAMK1D, TEX2, GABPB1, NMI, BASP1, ITPR2, MAMLD1, NLRC4, KIF21B, MTPN, AUH, HHLA1, RIMKLB, ARMCX5-GPRASP2, BPIFB2, RIF1, NOS1AP, CACNG3, KRT74, CD83, STK39, LYRM1, PREP, MAPK13, TAF3, SH3RF2, TTC8, ST3GAL3, CXCR5, SERPINA10, OR52W1, NAT8, SHQ1, OR56B4, ETS2, BMX, CAPN14, HEG1, RASAL2, RDH10, BTN3A3, SLC4A5, CCL18, ETV6, DAZAP2, FOXL2NB, DDR2, RBM20, ZNF510, PDCD1LG2, GPR34, SERPINA4, KRT4, MED12L, RNASE11, OLA1, NRXN2, STRIP2, CFDP1, RBM19, CNKSR3, PLCL1, SELL, PAK1, MSMB, SERPINA5, ADORA2B, CDCA7, ADORA3, CX3CR1, SLN, HOXC12, BPIFB6, KRT73, GLB1, OR6T1, PHACTR2, SUN5, MICAL2, ANKFN1, WSCD2, FBXW8, CNGA4, FAM168A, MYOF, SLC2A9, MTR, DPYSL3, ENC1, TMEM231, GREB1, APBA1, NAV1, NDRG1, ATXN7L1, HECW1, BCAS4, MAML3, RDM1, SRGN, ATM, SLC6A1, GJD4, CCT6B, LSM14A, CAPN8, DAPK2, SFTPD, CCR3, POU5F1B, DNTT, CCN4, STK33, CYP19A1, TLCD4-RWDD3, GFM1, ZFP90, NSMCE4A, DCAF5, SLC13A4, CYBRD1, CIT, BRDT, PDE4B, FLVCR1, MTHFD1L, SLC25A16, TMPRSS4, OMA1, HTR3A, FLNB, LSM6, GPX7, NDNF, CSNK1A1L, TRMT2B, PHYH, SLC18A3, OOEP, ADCY8, B3GNT5, HIVEP3, OR5A1, PWWP2A, SYCP2L, GLIS3, ATP8A1, DHRS7C, FAM124A, SV2C, PHKA2, KRT79, LIPH, ST20-MTHFS, DPPA5, FCGR3B, PEBP4, LETM2, CD5, SLC24A4, SPATA6, ABCG1, GJA5, RS1, MFAP3L, PHLPP1, ANKH, TTC39A, PIGU, TMEM273, PPP1R42, HEATR9, PDE11A, EIF2B3, USH1C, SGPP1, CD6, SPTB, PPP1CC, COMMD1, GPM6B, ABHD18, GAN, ITK, HRG, FCGR2B, EEFSEC, PLAC1, SLC7A14, GPD2, MAP6, NECTIN1, GRK7, CLDN11, TFCP2, GOLGA4, SLC22A11, ANXA13, SLCO3A1, DHRS4, ZHX2, GARNL3, SSTR4, CLSTN2, GUSB, FAH, PRR23C, RPSA, SMPD3, SEPHS1, CLEC4A, BABAM2, CYP26B1, ABLIM1, RALGPS1, RNGTT, BPIFA1, CCL5, BIN1, CYYR1, MAB21L3, CD274, ENTPD1, SLC22A3, BRINP1, KCNV2, DERL1, LOXHD1, ITLN1, SLIT3, TMEM169, WDFY4, DIAPH2, RBP1, RAD17, POLR1A, PKP2, CLTRN, MAK, KLHL6, GNAO1, VSIG8, ZSWIM7, CREB3L2, FHIP1B, GMDS, ZFYVE1, TTC27, ST7, VEGFD, CNTN2, MX2, SERP2, L3MBTL1, PRKAR2A, VGLL4, VAV3, BORCS5, PRMT8, SAMD15, INHBE, AGFG1, ANTXR1, DDO, LIMCH1, ACACB, RBMS1, CNMD, OR10H1, SYNE2, UXS1, TMPRSS2, DMAP1, ATG7, TMTC2, SLC4A7, HTR4, GCOM1, GCNT1, PRELID3A, PNPLA1, MYOZ1, CAP2, TBC1D8, TAB2, SERPINA3, SHB, EBNA1BP2, DRGX, HMGCS1, SYT9, TNFAIP8, TMIGD3, HTR3B, FBXO32, CCDC180, FGGY, DNA2, PKNOX2, CCR5, SFMBT2, POGLUT3, FAT2, STK32A, ACTR5, FYB2, HRH1, BEND2, ASB9, RUNX1, EXOC4, RBM24, CMTM8, INSYN2A, FAM47E-STBD1, TMEM212, SMAGP, ATP7B, DIS3L2, KAT6B, MATN2, GARIN4, TEKT3, RGL1, PTGIS, MX1, OR8D4, LYZL1, MSRA, XYLT1, BDH1, SYT6, AKR1B1, SEC31A, PTPN3, PPP2R2A, MEGF11, USP47, ACOT1, USP43, PEX5L, ENTREP1, RAD23B, ASAP1, DPPA3, AIG1, IL36B, COBL, KDM4C, FRMPD3, NEDD9, SNRK, DOCK8, SNTB1, CEMIP, C4orf51, DRD5, C9orf152, UGT2B17, TMEM167B, ACTN2, CCR8, KIFBP, BLNK, TIMM23B, LIPC, PLEKHM3, SCML1, ARHGAP31, PALM2AKAP2, REG4, SCN4B, SST, CLCN4, RAB22A, NTRK3, ACTN1, RELL1, GAB2, SEZ6L, ZNF827, RTP3, CACNG2, LDHAL6B, FICD, INSYN2B, TSPAN18, TREM1, BCAS2, HSPA6, SECISBP2L, SLC22A13, MYO3A, TMSB4X, KIF15, TRIM55, RIN2, CRACR2A, DNMBP, ENOX2, ADGRV1, DENND1A, UGT2B15, HDC, XDH, EXOC6, TMEM164, GALNT10, UCHL1, PCYT1B, TLR5, STAB2, CYP4F3, CHST5, AK7, ANKRD18A, KIAA1549L, VASH2, GABBR2, ETV5, CEBPD, TMEM35A, EPB41L4B, TGFBR2, TMOD1, BTN1A1, SERPINE3, NFASC, ACTR3, MTX3, KCNA6, XRCC2, TMEM150C, E2F3, TBXAS1, LAMC2, DOCK2, LARP1B, CCRL2, STBD1, COL23A1, TSPAN33, BCAS3, KANK1, ACOT6, PDIA5, FOXO3, SDK2, MACROH2A2, MRPL33, MAST2, TM4SF20, MYO3B, LTBP1, TMC1, TTC7B, WWP2, TSC22D1, PLEKHB1, SLC22A2, MCF2L2, RPH3A, PAX5, KCNJ15, GPRASP2, ANO10, TCF24, LCLAT1, KRT2, SAYSD1, LYPD6B, SH2D6, SPMIP3, TC2N, PITPNM2, EXOSC7, GRIK3, DUSP16, LAPTM4B, EDN1, TAS2R38, SMYD3, TRIM71, GPR143, DYSF, BAMBI, GOLM1, EDAR, MYB, KCNMB1, SMIM11, CBY2, SUGCT, CDKL5, KIZ, ABCA13, SLC25A20, OSBPL1A, SPRY4, ZNF860, SLC12A8, HS2ST1, TBC1D5, SHROOM2, SLC35F2, RASGRF2, MGST2, FUNDC1, ANKRD33B, PKP1, AKT3, CEP164, CORO2B, DENND2A, PRELP, ROR1, CYP4F12, KRT5, ACTL7A, PRDM11, LY86, CNN3, WDR47, CLEC5A, KCNK16, KCNE4, SLC45A1, TLR8, POC1B, KIF1B, SLC5A4, SEC63, NMNAT2, SH3TC2, CLASP1, NTAQ1, NPS, MICU1, RNF144B, FCGR2A, CUL5, HK1, DGAT2, GATB, PUM2, DCAF17, EHD3, GCNT2, PROM1, TACR1, PTPN11, FBXO21, LYST, AMFR, OPALIN, TNIK, SLCO5A1, KRTAP29-1, SETBP1, DUSP11, CFAP418, INO80C, PRDM14, ST6GALNAC5, FAM180A, PLEKHG3, PIK3CB, RUNX2, IL38, TLR7, NOXRED1, ENO4, C13orf42, CFAP144, DNAAF9, FHIT, SPRING1, CCDC146, CCL20, CDH1, MOCS1, PIP5K1B, CECR2, SGK2, GCM2, KCNE1, CHST1, NDUFB5, DAB1, KY, TSPAN7, TCF7L1, ERICH6B, FAM110B, PPM1H, DTL, C1orf115, ERICH2, NFYA, LHFPL2, SAP130, PDE7B, NF1, PADI1, BPI, SMO, PSPC1, CRIM1, ARHGEF3, RFX4, CRACDL, WFDC1, RASGRF1, UGCG, PLPP3, HDAC4, ADCY10, FAM174B, C11orf91, BBX, SLC7A1, GARIN3, GSG1, TMED3, NSMCE2, PRKCA, PPP2R5A, ITSN1, PTGR3, TET1, ZBTB20, SCARB2, SLAMF7, LYVE1, TRANK1, HAAO, BPIFB3, BCOR, SLC22A12, ALPK1, CITED1, UNC13B, NRIP3, CETN1, MRPS24, DLEU7, IGF2R, CFAP276, LRATD1, FAM9B, TENT5C, KANK4, STX8, FCAMR, JAKMIP2, STK3, GDF3, TAGLN2, BATF, ZNF106, PLB1, BCL11A, SRGAP1, ACOT11, COLQ, ATF3, PCCA, ATP9A, STARD8, TOX2, PADI6, XKRX, ELK3, FBXL17, ERO1B, FRMD4A, SIAH3, CD38, PRICKLE2, MOBP, FILIP1L, PCOLCE2, CBX3, MYO10, EXOG, ATP11C, MTA3, STOX2, SCUBE2, DYRK1A, SESN1, RIPOR2, SPACA1, POU6F1, FBP1, KLF13, KCNK9, VWA2, LVRN, GLIS1, ALX4, THBD, CGNL1, CCDC69, VKORC1L1, COL4A6, HS1BP3, EAF1, MYCT1, PHACTR1, SPIC, SALL4, FAM120C, OR10H2, BMPR1A, NXNL2, CRYBB3, FBP2, CRYBB2, COL15A1, GLP2R, SHTN1, OTOG, PADI4, MTM1, SYNE1, TMEM170A, AFF3, SLC44A1, PIR, SLC25A24, GAD2, TBL1X, SLC25A26, ELMO1, SELE, CDHR3, ZFR, CCT4, HEBP2, FAM50B, MAP3K9, KRT3, VIPAS39, MERTK, ADK, MAP4, CTXND1, RTP4, CCDC63, MYZAP, TRIM42, TANGO6, GLG1, KCNQ3, RRBP1, KIF6, MICAL3, FAM135B, AMPD3, C6orf52, CCL15, TGFA, STIM1, INHBC, CRABP1, TFF3, TIGIT, SPIN1, CD44, C8B, TLR4, MAP3K20, VPS41, BTN3A1, SP5, OR4D10, MOGAT2, NR2E1, PAPOLA, ADNP, KRT19, SCN8A, SLC28A1, RBPMS, KHDC1, ACP6, GPR25, KIF26B, KIF9, RCVRN, SP140L, PTPRE, ACTL7B, GNPAT, TMEM154, ATXN1, ACKR3, KCNC1, KRT6B, TFF2, URGCP, ATG4A, DAP, NYX, EI24, KIAA1191, FRRS1L, CARMIL1, KRT38, IL37, UCMA, ATE1, GCSH, RARRES1, GSC, FRMD3, ANKRD46, IL36RN, WSB1, ZYG11B, VPS8, CATSPERE, RNF19A, WLS, LCP2, RNASE10, UBASH3B, RAD51B, ZBTB7C, GNG2, POLD3, AAK1, ANKRD34B, KIF12, TRAF3IP2, SV2B, TIMP4, KRT31, TXLNB, DNAJB5, ACVR2B, ZDHHC14, ATP6V1C1, ADAMTS9, KICS2, ZNF438, CAND2, VLDLR, PSAT1, NT5DC3, PADI3, WDR43, WNT2, TRNT1, SLC22A14, CCDC70, OXER1, CPLX2, ERMP1, FHDC1, RNF11, JAZF1, ST8SIA2, IFT70A, TLE1, RPL27A, OXNAD1, SP100, SORT1, PANK3, IRAG1, GPLD1, RGS8, AKR1B10, CCDC3, AP1S3, DIRAS2, C16orf46, PPFIBP2, REEP1, PCDH8, CDK15, DHRS4L2, CABLES1, ARK2C, PHLDA1, MFHAS1, MATCAP2, TMCC3, TGM4, CAB39, PITX1, VTI1A, TESK2, RNFT2, CFAP58, EPAS1, ASAP2, NFU1, NHS, PAQR8, MECOM, HAS3, SLC10A7, ST3GAL5, ZFAND5, OR4D6, CALML3, VSTM4, TFCP2L1, ELOVL6, NDUFA9, CD276, GLI2, METTL24, ARMCX5, FXN, GALNT2, NKAIN1, ABAT, MID1IP1, PCARE, ADSS2, CALM1, POPDC2, CHRM3, FBN1, RPS6KA2, KIAA0040, SMAD3, ALDH8A1, TNFRSF11A, MAP4K4, SLC15A3, SLC36A2, SLC24A3, CNOT10, ARID5B, ROR2, SLC34A2, YIPF6, ANKS6, RCL1, HRH2, POPDC3, METTL8, ATRN, PTBP3, CTDSPL2, VCP, IL1B, FAM234B, FCRL6, APP, AFF2, GARRE1, C1orf162, TOX, MAPKAP1, LTA4H, POLR3B, XYLB, ARMC8, MYO16, TTC39C, CATSPER3, CHST6, ABTB3, AFAP1L2, ECHDC2, SLAMF8, RBMX2, PPCDC, DOCK10, GJB7, GRAMD1B, MGLL, DMXL2, SOS1, CABYR, RASSF4, KCNS2, BTBD16, CTSV, CHRDL2, ACTG2, KLHL18, KRT1, ABHD12B, CACNA1E, TMED8, MCCC2, FAM151B, OLFM4, EMP1, CACNA1C, CFAP45, LMAN2L, KCNIP1, TRIM67, LYZL6, PKD1L2, C11orf42, DDX43, ANK1, PICALM, KIAA2012, C9orf57, G6PC2, RIC8B, RFTN1, GANC, EID1, LRRC18, SCML4, SMIM2, PUM3, TAMM41, C1QTNF2, SERPINA11, ITLN2, DOCK5, KBTBD6, KRT32, HOXC10, USP28, MLIP, NHSL1, XXYLT1, ARV1, CSNK2A3, NEB, CDRT4, BDP1, IMPACT, ARTN, ADIPOQ, GADD45G, STK24, BTN2A1, PLEKHA1, NDUFC2-KCTD14, SLC6A11, TNFSF15, PRXL2A, SLC25A37, PDE6A, OAS3, RNF214, CALML5, CARTPT, PPP4R4, HMGA2, TRIB1, TFF1, ZBTB38, TRH, SLC1A1, NIPAL2, GPCPD1, FAM9C, HOXC13, NDEL1, FBXW11, BANF2, ZNF292, CNTN4, CCR4, RGS3, SIPA1L3, CAPN13, TGM3, TMPO, TNN, FEZ1, LBP, IL6ST, SLC35D4, SUSD4, TMEM31, ODAD2, CTNNBL1, SPIRE1, CCL14, OC90, SEL1L3, TMEM132A, DNAAF11, CRH, GK3, ARHGAP10, MYOD1, SGPP2, SUB1, OR4D9, KLHL38, DAPL1, PAQR9, EXT1, IL17RB, MYO5A, TMEM40, ADTRP, POFUT1, BCL2, AHI1, REPS2, SLC4A8, MRPS22, DOCK9, COL2A1, ATP2B2, PLA1A, CASK, PTAFR, CSF1, MYH10, LAMA3, B3GALT1, TMEM72, TNFAIP6, CYP4F2, PYGL, PHF8, SIMC1, FAM107B, FBXO36, FGF1, KIF3B, SLC30A6, SPATA31G1, BACH2, PLEKHA7, TMSB15A, RAB6A, ABLIM3, GLRA2, TRPM3, CMSS1, THADA, BEND3, KIAA1143, APLN, PLP1, ADPRH, TREML4, TMEM71, MLANA, KHDC3L, CERS6, SH2D4B, DCUN1D3, RAB7A, DKK3, SCD5, TREML2, GAS7, SPSB4, MAT1A, FOXN4, SLC5A1, ABHD17C, BTN2A2, GRB10, KRT6A, INSYN1, PAH, FGFBP1, DSCAML1, KRT6C, CD59, C10orf53, TIAM2, DMAC1, KRT34, BRPF3, RETREG1, OTC, USP35, BLVRA, SSTR2, PCTP, CHN2, GEMIN8, UNC5CL, HECTD3, SEMA4D, SND1, WDFY1, SLC22A4, OPHN1, LPP, ZNF503, UTRN, NTN1, KANSL3, COL13A1, NKX3-1, ARFGEF3, FER1L6, AAGAB, CLYBL, TREML1, AMBP, CHRNA9, SP140, ZNRF1, DCAF4, CHST2, OR9A4, NOX1, KRT33A, GGTA1, TRIM16, SIL1, TPRKB, DTD1, PIN4, TSC22D3, ABCC8, DUSP5, NIM1K, MYOM1, SCML2, ABHD5, TTC9, SERPINH1, POU6F2, WDR59, PLCG2, ITGA6, SYN2, POLA1, ZFAT, CUX2, ATMIN, KCNJ6, B3GNT2, ZMYM5, KCNMA1, BCL2A1, CTSH, PECR, NANOG, COX17, SPATS2L, WDSUB1, GDAP2, FSAF1, AFG1L, DGKG, AKAP12, XPNPEP1, TYW1, SLC22A16, VWA8, SERPINA1, RHOH, CNR1, BPIFB4, MSANTD3, YIPF4, MPZL1, DDX3X, OCLN, ELAPOR1, DYDC1, CD164, SORL1, ING2, ATP1A1, MELK, SLC22A5, MYBPHL, PRKCE, CLUL1, ANKRD29, MSH3, RAB31, SLC39A11, COLGALT2, C10orf71, ARHGAP26, JARID2, IL1A, COL22A1, TMEM14C, FLVCR2, HDAC8, CENPV, C5orf52, LYPD6, HRH4, DYNC2LI1, CNBD2, EEPD1, PTGFRN, PRUNE2, LTF, GDPD4, DISC1, HEATR4, TPST1, SLC19A3, NCAM1, KIF13A, GALNT8, PRKCH, FAM90A1, FSTL4, SH3RF3, FGF13, RAB39A, PLXNA2, CCL4, TRIM9, ST6GAL1, ADAMTS1, CFAP52, MSN, C6orf163, FRMPD1, PLEKHD1, GLDC, SGK1, CCDC158, SLC22A1, TXN, SPIDR, BLID, NOSTRIN, BCO1, ZNF648, TRERF1, ALPK3, LBH, TNFRSF19, MCPH1, PDPR, TNFSF8, NRN1, NIBAN1, SVIL, RGMA, ANKRD55, RNASE9, CCDC138, CPPED1, KLF17, VAPB, GDA, OR52B2, ELF3, CKAP2L, RCAN1, WWC3, PLEKHA6, TMEM254, LAMC1, CEP63, GRIA3, MRPL48, ACSL5, ADD2, KSR2, ZNF705A, NANOS1, GTSF1L, KRT36, HRK, HSD17B7, SMIM20, ARHGEF33, NANOGNB, FARS2, SLC9A9, THUMPD3, TTN, KRT37, MYLIP, DOCK1, FOXO1, TM2D1, TRPM1, SERPINA12, RFX8, TDRD1, TAS2R3, ERG28, FAM151A, SSPN, TBCEL, NOS1, SLC44A3, ARL13A, TMEM41A, CCDC177, NET1, PDLIM4, ALG14, C8A, SMIM35, WWC1, PPP1R16B, CXorf66, DNAJC5B, CLRN1, DAB2IP, CYP4F8, CPA6, DENND2B, RWDD3, OTULINL, TGFBR3, CLMN, PLGLB2, APCDD1, TMEFF1, AKR1B15, STAU2, ABCC4, EFHC1, TMEM106C, TLCD4, FABP6, KRT77, LRRC1, HOXC11, OR10H5, DTNBP1, ZFAND3, FYN, LARS2, FAM3B, IRS2, TLL2, HIRA, CCL23, C9orf153, SOX2, LDLRAD3, FBXW10B, OGDHL, FMOD, TNPO3, PDHA1, PIGK, RFPL2, MSI2, OR4D5, PRXL2C, SHLD1, KRT35, C22orf42, TENM2, PCSK5, ASCL1, CAPN3, CDK5RAP2, RBKS, SCAMP5, EXPH5, EDARADD, C21orf140, LRFN2, ARL14EPL, PRR23B, MIPEP, KRT78, NHSL2, SHISAL2A, NID1, IL1RN, COLEC12, ALDH5A1, URGCP-MRPS24, NCK2, SCP2D1, PTPRJ, PCBD2, IL12B, IGF1R, TMEM192, GTF2F2, QTRT2, PRDM5, CACNA1D, ZMYND8, GM2A, MAS1, RNASE12, SORBS1, SMIM8, KRT72, CSGALNACT1, SVEP1, C17orf67, NSUN7, CIMIP1, NTN4, SIPA1L2, CEP83, SLC71A2, CTDSPL, TMEM14B, ESR2, APOH, AADAT, XCL2, FNIP2, ODF1, LRRC4, FAM170B, DHRS9, MAML2, BEND5, TSPO2, CD101, SYNDIG1L, DGUOK, EFCAB11, C12orf42, TPD52, ALG8, OR4D11, IRF2, PARG, FRMD6, GALNT14, DCLK3, GRIK4, IQGAP2, ASB11, VDR, KLF12, KRT33B, FGFR1, WIPF3, SLMAP, ABTB2, TEX35, BNIP5, SACK1D, ZBTB10, DAW1, FOXN3, SP3, ERH, KRTAP16-1, FGF18, MCM10, KRT75, TRIM44, TMEM245, KCTD14, STMND1, ADRA1B, NFIA, ALDH1B1, ERG, SHROOM4, LDLRAD4, ZNF407, KCNK5, ANLN, PCNX2, ZNF286A, KRT84, DNAH3, ZNF202, SLC1A3, OLFML3, EPM2A, RNF169, TXNDC8, TRIO, IL36G
Column: pone.0173723.s008.xlsx-A_genes_in_dLOCKs-AML_A_granulocyte_alpha0dot05
Caption: Table A in **S7 Table**  Gene sets.This file contains ten tables labeled A–D.(XLSX)  Click here for additional data file

Genes (473): DDO, EHD3, SFMBT2, LAMC2, SRD5A2, DAPK2, CACNA1C, FBXW8, ANAPC4, GOLGA4, GLIS3, OPRM1, ST6GAL1, ABTB3, AOPEP, APBB2, DOCK2, LIMCH1, HTR3B, RNFT2, COL15A1, BPIFA1, KCNE4, DSCAML1, SOX30, FGGY, SLC34A2, RPL27A, NHS, SERPINE3, IFT52, EEPD1, MYO10, FOXO1, CDCA7, TXN, TPD52, SLC22A16, SPRING1, TNIK, MESD, EXOC4, TOX2, VTI1A, MYLK4, ZFAND3, FOXN3, MGST2, CDKL5, GMDS, PKP4, BEND3, ZNF286A, FZD7, MCM10, SLC22A23, SETBP1, FAM135B, ST6GALNAC3, TLR7, LRIG1, BPIFB3, FABP6, CCL1, INSYN2B, TRIM71, TVP23C-CDRT4, KRT72, FAM174B, OPHN1, ATP2B2, ANKRD6, NMNAT2, ABHD17C, BPIFA3, MSI2, MEGF11, RPH3A, TIAM2, MGAM, HIVEP3, IPCEF1, CIT, GALNT10, GTSF1L, BPIFA2, SLC6A11, LRMDA, MAP1LC3B2, FBN1, BPIFB4, PXYLP1, TVP23C, RHOH, AKR1B1, FSTL4, BTBD9, RBM19, PALM2AKAP2, MED12L, BCOR, RNF144B, MPP7, TRIM16, PXDC1, CCDC3, SLC35D4, RPS24, SGK1, NPS, RUNX2, FBLL1, BCL11A, NOS1AP, SLC6A1, TMC1, SEPHS1, MAP3K20, USH1C, ALX4, CEMIP, KRT78, TBC1D26, CXorf66, PTPN3, INSYN2A, CAPN14, ATG7, LRGUK, ADAM19, KRT76, MTRES1, REPS2, SCG2, UCHL1, RAB31, TANGO6, ITGA9, RETREG1, SMIM20, SLC39A11, LDHAL6B, PHYH, HEBP2, BPIFB6, GPR143, SPMIP3, HAS3, THUMPD3, PIP5K1B, SHQ1, TAS2R4, GALNT18, SHISA9, CCR1, CLRN1, ANKRD18A, SIL1, TBC1D1, NRN1, SGK2, ALDH1B1, MYBL2, LAMC1, ELMO1, MATCAP2, TRIB1, CABLES1, DKK3, SHB, RIN2, CPEB4, MATN2, SERGEF, ASAP1, MOGAT2, TRERF1, OTOG, PWWP2A, KIF13A, SLC2A9, BICDL1, CLIC5, CNMD, RFTN1, STOX2, ENPP6, CAMK1D, XYLT1, AIG1, ATP11C, CCR4, ACTL7B, ROR1, SV2C, GPR119, CCDC138, SLC19A3, OAS1, CDRT4, RPS6KA2, BAMBI, SPSB4, CEBPD, ZNF648, DRD5, SPIDR, ST8SIA2, C9orf152, ZHX2, SLC35B4, DTL, TMEM132E, CDK15, CCNJL, SERINC5, CACNA1E, SLIT3, RARS1, DISC1, SLC25A26, GALNT2, ADCY8, ABHD5, FGF13, ANKS6, PDE8B, TAS2R5, GRIK4, DENND1A, NR5A2, BCL2, ACTL7A, TXNDC2, PHKA2, SPZ1, COL22A1, PLAC1, MAML3, DERL1, KCNJ11, ZBTB10, ANLN, ITGA6, SHROOM2, FARS2, SMYD3, PRSS37, XDH, CALM1, FBP2, PHACTR1, DGKG, CNKSR3, DUSP21, CCR3, KIAA2012, SIPA1L2, OLFM4, GRIK3, TLN2, KRT3, WDFY1, APP, RBMX2, MELK, ENOX2, TLR8, POU5F1B, LTBP1, OR9A4, B3GNT2, PCSK5, DAW1, TBCEL, CD83, NEDD9, PDK3, CYYR1, IQGAP2, SRGAP3, PRKCE, WDSUB1, BASP1, ADIPOQ, EXT2, HRH1, RYBP, KRT2, TAS2R38, ADSS2, CCRL2, PCDH8, OXNAD1, TBL1X, MSRA, PPEF1, CAPN13, ITSN1, LRRC4, LTF, AKR1B10, COMMD1, NSMCE2, NHSL1, LRRN1, CSNK2A3, GLUL, CPPED1, SLCO3A1, ARFGEF3, SUGCT, ZBTB38, ARK2C, LOXHD1, BPIFB2, FAM81A, SLC71A2, SERPINH1, ZFAND5, BRDT, AP1S3, TANC1, AFF2, EDAR, FBP1, RHOU, SNX29, ANGPTL2, UCMA, PPP2R5A, SEMA6A, DENND2B, DAPL1, COL13A1, MAP6, KIF26B, VKORC1L1, UTRN, CHRNA9, ADORA2B, L3MBTL1, SLC25A14, USP47, TRAPPC9, SLC24A3, OPTN, LY86, STK33, DIAPH2, ATXN1, MYOD1, ZDHHC14, MICAL2, SH3RF3, TRIM66, ST6GALNAC5, SORBS1, SVIL, FAM9C, TTC8, ASAP2, TGFA, LAPTM4B, GAS7, SND1, HTR3A, LPP, MACROH2A2, C1QTNF2, POLA1, STX11, CLEC5A, DOCK1, CCT6B, PANK3, MYO1E, RAD51B, SEL1L3, PLEKHM3, C13orf42, ELP1, TGFBR3, PGM1, KRT79, ZFP64, PRKDC, TEKT3, AKR1B15, SNTB1, FOXI1, KCNC1, ATXN3L, CCR5, TAS2R3, TMSB4X, CCR2, MED27, PCYT1B, RBM47, MSH3, CCL20, KRT1, PLPP3, KCNMA1, GUSB, NAV2, PRPS2, ZNF503, ETS1, FAM9B, LYZL1, PPM1H, ABCA1, KRT73, ADAMTS1, PAX5, DGAT2, GLB1, CDK5RAP1, FSIP1, TTC7B, ANO10, THADA, CNOT10, GABBR2, PRKCH, METTL24, KRT4, USP28, XXYLT1, QRSL1, HRK, GALNT14, ATP9A, CACHD1, FUNDC1, ABCC8, SUN5, OAS3, RALGPS1, INHBA, PTPN11, FRMD3, GYPC, CSGALNACT1, THBS1, C5orf52, RS1, ITGB1BP1, ACOXL, SSTR2, SALL4, TTC27, PIGK, SLC1A3, BPIFB1, IGFBPL1, BIN1, KRT77, PBOV1, KCNK9, AOAH, MAMLD1, MGAT5, CHST11, ARHGAP26, ZSWIM7, FAM124A, RASGRF2, CIMIP1, GFOD1, FBXW10B
Column: pone.0173723.s008.xlsx-A_genes_in_dLOCKs-AML_A_granulocyte_alpha0dot01
Caption: Table A in **S7 Table**  Gene sets.This file contains ten tables labeled A–D.(XLSX)  Click here for additional data file

Paper: PMC5354391 (part 15 of 19)
